Paper: PMC10313373
Gene lists read by software from the paper's tables and supplementary files (Rummagene). Names were converted to human gene symbols, whatever the organism studied; row order is not kept.

Column: jci-133-164637-s072.pdf-14-Cluster_1_-_Cytoskeleton
Caption: Supplemental data
Genes (99): ACTB ACTG1 ACTG2 ACTN4 AFP AMOTL2 ANKRD1 ANKRD45 ANXA3 AOPEP ARL2BP ATF3 AXL BCAR1 CAP1 CCN1 CDH11 CNN1 CNN2 COL8A1 COTL1 CRYBG2 CXCR4 DIAPH3 DSTN DUSP1 DUSP15 EDN1 EMILIN2 ETS1 EXT1 FBN2 FERMT2 FILIP1L FLNB FLNC FRMD6 FSTL1 GADD45B GNG5 GPC4 GPC6 GSTA1 GSTP1 HACD1 HBEGF HMGA2 IGF1R IGFBP3 IL11 ITGA1 ITGA5 L1CAM LAMC1 LGMN LIMS1 LOXL2 MAGED2 MAN2A1 MAP3K7CL MYL6 NECAB2 NPPB NRIP1 NTM NUAK1 NUAK2 P3H2 PAPPA PDGFC PDIA6 PDLIM7 PIM1 PLAGL1 PLXND1 RAI14 RNF152 ROBO2 SAMD4A SCRG1 SEMA3C SLC2A1 SORBS3 STK38L TAGLN TCIM TFPI2 TGFB2 THBS1 TIMP3 TMEM178A TNFRSF21 TPM3 TPM4 TUBB6 TXNRD2 UTRN VGLL3 ZYX

Column: jci-133-164637-s072.pdf-14-Cluster_6_-_Inflammation
Caption: Supplemental data
Genes (172): A1BG A2M ADAM9 ADGRG1 ALCAM ALPK2 ANXA2 ANXA5 ARHGAP29 ARL4C ARL6IP5 ATOX1 B2M BAALC BST2 C1orf122 CALU CAST CAV1 CCDC80 CCL2 CD151 CD44 CD47 CD59 CD63 CD74 CD99 CDKN2A CEBPD CHCHD2 CLU COL11A1 COL1A1 COL1A2 COL3A1 COL4A1 COL4A2 COL5A2 CST3 CTSB DCLK1 DKK3 EFNB2 EIF2AK2 EMP3 ENC1 EVA1B FABP7 FAM114A1 FBLN5 FBXO32 FEZ1 FEZ2 FTH1 GBP1 GDF10 GPM6B GUK1 HLA-A HLA-B HLA-C HLA-DRA HLA-E HTRA1 IER3 IFI27 IFI44L IFI6 IFIT1 IFIT2 IFIT3 IFITM1 IFITM2 IFITM3 IGFBP2 IGFBP5 IL32 IRF1 ISG15 JAK1 JAM2 LGALS1 LGALS3 LGALS3BP LMNA LOX LY6H LYPD1 MMP24OS MSN MT2A NDFIP1 NFIA NFIB NFIX NFKBIA NIBAN1 NMB NPC2 NQO1 NR2F1 NRP2 NT5E NTRK2 NUPR1 OPTN P4HA2 PALLD PARP14 PCSK1N PDLIM1 PDLIM4 PDPN PGLS PHLDA2 PJA2 PLAAT4 PLAU PMEPA1 PMP22 POLD4 PON2 PPIB PPP1CB PSAP PSMB8 PSMB9 PSME1 PSME2 PTN PTX3 QKI RAB13 RAB32 RCAN1 RDX RHOBTB3 RHOC RNASEK RNF19A RRAS S100A10 S100A11 S100A16 S100B SELENOM SERPINA3 SERPINB6 SERPINE1 SH3BGRL3 SLFN5 SPARC SPARCL1 SQSTM1 STAT1 SVIL TAPBP TCEAL3 TENM2 TGFBI TIMP1 TIMP2 TMEM158 TMSB10 TNC TNFRSF12A TSPO VCAM1 VIM WLS WWTR1

Column: jci-133-164637-s072.pdf-15-MDK_1
Caption: Supplemental data
Genes (113): ADAM19 ANKRD33B ANXA11 APAF1 ARL4A ATP5F1D B4GALT1 BTG3 CAP2 CAPG CASP6 CDC42 CDC42EP1 CDK6 CDV3 CLDN6 CMTM3 COL2A1 CORO1C CREB3L2 CREB5 CTDSPL CXCL14 DDAH1 DNAJC1 DSC2 DSP EDNRB ELFN1 ENO1 ENTPD4 FBLIM1 FHL3 FJX1 FSCN1 GGH GOLIM4 GPX8 HABP4 HSPA5 HSPG2 IKBIP ILK IRS1 KCTD10 KLF3 KLF6 KLHL42 LAMA1 LASP1 LDAF1 LHX1 LIMCH1 LRATD2 LRRC8A LUZP1 MEF2C MFAP2 MID1 MIF MTCH1 MUC12 NECTIN2 NECTIN3 NEDD9 NID1 OCIAD2 PDE4D PDIA3 PDLIM3 PELO PFDN1 PFN1 PHLDB2 PICALM PTGR1 PTPRD PTPRF RAB34 RASSF8 RHEB RND3 RNF217 ROCK2 SC5D SEPTIN7 SERPINE2 SHROOM3 SLC25A24 SLC44A2 SMAD3 SMCO4 SNX7 SUGCT SULF2 SYTL2 TCTN3 TES TGFB1 TGFBR1 TMEM88 TRAM2 TRIM24 TUBB2A UGCG UGDH VASP WDR1 WEE1 YWHAZ ZBED11 ZNF706 ZNF93

Column: jci-133-164637-s072.pdf-15-MAML2
Caption: Supplemental data
Genes (170): ACTR3 ADAM12 AHNAK AHNAK2 ANXA1 APLP2 ARPC2 ATP5F1E BACC1 BACE2 BAD BEND6 BLVRB C1orf54 CA12 CALCOCO2 CALD1 CAMK2D CANX CAV2 CAVIN1 CBR1 CCDC102B CCPG1 CDO1 CEBPB CHPF CIB1 CNN3 COL5A1 COL6A1 COL6A2 COPS9 CRIP2 CSTB DAB2 DAD1 DECR1 DST DYNLT1 EGFR EIF1 EMP1 EPB41L3 EPS8 FAAP20 FNDC3B FOSL2 FTL FUCA2 GAP43 GINM1 GLIPR1 GLIS3 GNAI2 GNG11 GNG12 GSN GYPC HERPUD1 HSPB1 IDS IFI16 IFI27L2 IFI35 IFNAR1 IFNGR2 IL6ST IMMP2L IQGAP1 IRF2BPL IRF9 ITGA2 JOSD2 JUN KCNMA1 KDELR1 KIFAP3 KRT10 KTN1 LAMA4 LAMP2 LARP6 LHFPL6 LIFR LRP10 LTBP3 MAF MICOS13 MORC4 MRC2 MTDH MYDGF MYOF NENF NFE2L2 NOS1AP NPAS3 NR2F2 NR3C1 NTRK3 OGFRL1 OST4 P4HA1 P4HB PCGF5 PDE1C PDP1 PEA15 PHLDA1 PLAUR PLTP PMM1 PPDPF PPIC PRRX1 PRXL2A RABAC1 RCN1 RGS4 RHOJ RIT1 RNF213 RPS26 SCARB2 SDCBP SEL1L3 SELENOS SH3BP5 SIL1 SMDT1 SNX3 SORBS2 SOX9 SP100 SPATS2L SPPL2A SSPN SYT11 TACC1 TAP1 TAX1BP1 TCEAL4 TCEAL9 TEX264 TFPI TGFB1I1 TLN1 TMBIM4 TMBIM6 TMED10 TMEM179B TMEM219 TMEM263 TMEM50A TMEM9B TMOD3 TNFRSF1A TNIK TPT1 TRIM22 TRIM56 TTC3 UBXN4 UQCRQ VAMP5 VGLL4 WNT5A ZFP36L1 ZIC1

Column: jci-133-164637-s072.pdf-16-HADH
Caption: Supplemental data
Genes (112): ADD3 APMAP ARF4 ARF5 ARPC1B BSG BZW1 CAPZB CDH8 CELF2 CEP135 CFL1 CFLAR CHLSN CMTM6 CREM CRIM1 CTNNB1 CTTNBP2NL CYB5B DAPK3 DDA1 DDT DERA DNAJC21 DPH3 DPYSL5 EPHA2 ERGIC1 FAM107B FKBP5 FZD2 GADD45A GALNT1 GJC1 GLI3 GNB4 GNPDA1 GOLT1B HDAC7 HES4 HIGD1A HSP90B1 HYCC1 ID2 IER5L IFNGR1 IFT25 IGF2BP2 IRF2BP2 JAM3 KIF5B KLF7 LAMB1 LIX1 LMCD1 LRRC42 MAP1LC3A MFGE8 MT-CO1 MTHFD1L N4BP2 NIN NOTCH2 NRAS NUTF2 OSBPL8 OSTC PABPC1 PCDH7 PCYOX1 PDIA4 PHACTR2 PLAT PLEKHA8 PPFIBP1 PPP1R18 PRKAG2 PSMC3IP PTP4A2 RAP2B RBMS1 RECQL REEP3 REXO2 RHOA ROCK1 RTN4 SDSL SERPING1 SERTAD2 SH3BP4 SLC4A7 SLC7A5 SLC9D1 STARD3NL TFPT TGIF1 TJP1 TMEM123 TMEM65 TXNDC5 UACA UBE2D3 UFD1 USB1 VDAC1 YAP1 YBX3 YPEL5 ZEB2 ZNF561

Column: jci-133-164637-s072.pdf-16-CHST3
Caption: Supplemental data
Genes (176): ACVR2B AFF3 AKR1B1 AP2S1 ATP5F1B ATP5MC1 ATP5MC2 ATP5MC3 ATP5PO BIRC5 BOC BTF3 CALM1 CCNA2 CCNB1 CCNB1IP1 CCNB2 CCND2 CCT2 CCT3 CCT4 CCT6A CCT7 CDC20 CEBPZ CHD7 CLSPN CMTM7 CNBP CNTFR COA1 COX7A2 COX7C COXFA4 CTSA CXADR DBF4 DDX21 DDX39B DDX46 DEK DHX36 EEF1B2 EIF4A1 EIF5A ENDOD1 EPB41 ERH EXOSC8 EZH2 FAM89A FBL FCGRT FDFT1 FNDC4 G3BP2 GABRB3 GINS2 GSTM3 HDAC2 HMGB1 HMGN1 HMMR HNRNPC HNRNPDL HNRNPH1 HNRNPH3 IDH1 IFIT5 IGF2BP3 ILF2 IRF2 JPT1 KCNQ2 KHDRBS1 KIFC3 KLHL23 KNOP1 L3HYPDH LAPTM4B LIN28B LMNB1 LSM3 LSM4 LSM5 LSM6 LSM7 LYPLA1 MCM3 MIS18A MIS18BP1 MND1 MRPL11 NAE1 NAP1L1 NDUFAB1 NDUFS5 NDUFS6 NFIC NME1 NOP56 NOP58 NR6A1 NUCKS1 NUDT1 NUSAP1 ODF2L P4HTM PA2G4 PARP1 PFDN4 PIMREG PIPOX PNN POLR3K POU3F3 PPA1 PPIA PPP1CC PRKDC PRMT1 PRNP PTGES3 QPRT RBM8A RBMX RBPMS RFTN1 RND2 RPL14 RPL15 RPL22 RPL24 RPL38 RPS17 RPS23 RPSA RRM2 SALL4 SCD5 SERF2 SF3A3 SFRP2 SIVA1 SLC22A23 SMC3 SMIM29 SNRPA1 SNRPB2 SNRPC SNRPD2 SNRPG SPINT2 SSBP1 SUMO2 SUPT16H TCP1 TET1 TFAM THOC3 TIMCC TMEM97 TMPO TOMM20 TOMM6 TOP2A TRIM71 TSPAN18 TUBA1B TUBB UBE2I USP44 VDAC2 VRK1 XRCC5 XRN2

Column: jci-133-164637-s072.pdf-17-JUNB_1
Caption: Supplemental data
Genes (98): ACTR2 AKAP13 ANKRD11 APRT ARHGAP10 ASCC3 ATAD2 ATP1A1 ATP6V1D AZIN1 BARD1 BTBD10 C12orf57 C1GALT1 CD276 CD81 CENPK CEP55 CLDND1 CLIC4 CLIP1 CMPK1 CTSL DDOST DLGAP4 DNAJC10 DUSP14 EML4 FAT1 GDF15 GLO1 GPCPD1 GULP1 H3-3B HACD3 ID1 IFRD1 IGF2R ITM2C JADE1 JPT2 KCTD12 KHDRBS3 LRPAP1 MACROH2A1 MCL1 MCUR1 MED13L MESD MIMS2 MLF2 MRPL41 MRPS34 MSMO1 MVD NCS1 NDUFB1 NTAN1 NXN OSTM1 PAWR PERP PHLDA3 PLGRKT PPME1 PPP1R12A PTBP3 RAB11FIP1 RBM3 RHOQ RPN2 RSPRY1 SAR1A SBDS SEC14L1 SEPTIN10 SMG6 SPCS3 SS18 SWAP70 TAX1BP3 TCEAL7 TEAD1 TIGAR TMEM98 TOMM7 TOPBP1 TP53I3 TPD52L2 TRIM44 TTYH1 TXNDC12 UBE2Q2 UFM1 WDR41 YES1 YIPF5 ZFHX3

Column: jci-133-164637-s072.pdf-17-CENPH
Caption: Supplemental data
Genes (173): ABRACL ACAT2 ACP2 ACTN1 ADH5 AGPAT3 ALYREF ANP32E APOE ARFGAP3 ATP2B4 AURKB BZW2 C1QBP CACYBP CALR CCT5 CCT8 CD24 CENPF CENPN CENPV CENPW CKB CKLF CKS1B CKS2 CMSS1 COX5A CRABP2 CYBA CYCS DCBLD2 DLL3 DNAAF4 DPPA4 DRAP1 DYNC1LI1 EIF1AX EIF1AY ELAVL2 ELAVL3 ELK3 FKBP3 FKBP4 FST FUS GABARAP GMNN GNG4 H2AZ1 H3-3A H4C3 HELLS HES6 HMGA1 HMGB2 HMGB3 HMGN2 HNRNPA1 HNRNPA2B1 HNRNPA3 HNRNPAB HNRNPD HNRNPM HNRNPU HSP90AA1 HSP90AB1 HSPD1 HSPE1 IGDCC3 IGF2BP1 IGFBPL1 INA INPP5F ITGB1 ITM2B KPNA2 KRT8 L1TD1 LDHB LIN28A MAD2L1 MARCKSL1 MBNL2 MCM7 MDK MMP2 MORN2 MPC1 MRPL12 MRPL15 MT-ND1 MT-ND2 MYBL2 MYL9 NASP NDUFB11 NEFL NEFM NFE2L3 NMU NNAT NPM1 NREP NUCLEOLIN ODC1 ORC6 P3H4 PAICS PDLIM2 PHB1 POLR3G POU5F1 PRDX1 PRSS23 PSIP1 PTMA PTTG1 RAN RANBP1 RBP1 RFC4 RGS10 RGS3 RPA3 RPL5 RTL8C S1PR3 SARAF SCG3 SERBP1 SET SFPQ SFRP1 SINHCAF SLIRP SMARCC1 SMS SNRPB SNRPD1 SNRPE SNRPF SNRPN SNU13 SOX11 SOX4 SPP1 SRPK1 SRSF2 SRSF3 SRSF7 STMN1 STMN2 TAGLN3 TIMM50 TMEFF1 TMEM35B TMSB15A TNIP1 TPX2 TRA2B TSTD1 TYMS UBE2C UBE2H UBE2S UBE2T UQCRH VPS28 YBX1 YWHAH ZNF738

Column: jci-133-164637-s072.pdf-18-TERF1
Caption: Supplemental data
Genes (172): ABCA1 ACBD5 ACOT7 ADSL AGGF1 AK1 ANP32A AP1S1 ARID3A ARID5B ATP6V0E1 ATP6V1F BCL2L12 BRIX1 C6orf89 CAMK1D CBX3 CD82 CDC42EP3 CDC6 CDCA7L CDKN2B CECR2 CENPU CHMP4B CITED2 CKAP4 COMMD3 CORO2B COX5B CSTPP1 DDR1 DNAJC15 DNALI1 ECE1 ELOVL1 ENY2 ERLEC1 ETV5 FAS FHL1 FRMD4A GALNT2 GCLM GCSH GLRX3 GNL3 GNS GPATCH4 GPC1 GPC3 H1-10 HADHA HEBP1 HNRNPA0 IFT22 IRS2 ITGB8 JUNB KDELR2 KDM1A KRAS LBR LIPA LITAF LRP1 LRRN3 LUC7L3 MAD2L2 MAGED1 MAGOH MAP9 MGAT4B MIDN MLF1 MRPL42 MSRB3 MT-CO3 MT-ND4 MTF2 MTURN MXD4 MYH10 MYL12A MYL12B NDUFAF4 NEK6 NFKB1 NOPCHAP1 NPM3 NR2F6 NRCAM NUCB2 PAM16 PBX1 PCNA PFDN2 PGAM1 PHF14 PKIA PLS3 PLSCR1 PNRC1 POP7 POU3F2 PPAT PPM1G PRDX5 PREX1 PRIM1 PRR7 PTTG1IP RAB22A RAB2A RAB31 RAD51AP1 RBM17 RER1 RNF13 RNF181 RNPS1 RPAIN RPL10A RPL18A RPS21 RRP15 RSL24D1 RTRAF SCP2 SEMA6A SEPTIN11 SEPTIN2 SEZ6L2 SGCB SGPL1 SLC25A5 SLC43A2 SLC7A11 SMARCA2 SMARCA5 SNRNP40 SNRPA SOD2 SRD5A1 SRSF10 SSB SSR3 STUB1 SYNE2 SYNJ2 SYNM TAGLN2 TCTN1 THYN1 TM9SF1 TMEM134 TMEM59 TOMM40 TPD52 TPM1 TPP1 TRIM28 TWF1 U2SURP UBA2 VEGFB VGF WARS1 XRCC6 ZEB1 ZMAT3 ZMYND8

Column: jci-133-164637-s072.pdf-19-NME3
Caption: Supplemental data
Genes (174): ACOT9 ADAM17 AGO1 AGTRAP AIG1 AKAP1 ANXA6 AP1S2 ARLN ARPC5 ATP5F1A ATP5F1C ATP6AP2 AURKAIP1 BANF1 BCL7A BLVRA BRI3 BUB3 C18orf32 CAMK2N1 CAPNS1 CARHSP1 CBX5 CD164 CDC123 CDH2 CDK1 CDK2AP1 CFAP298 CFAP68 CHAF1A CNIH4 COMMD6 CRMP1 CSDE1 CSE1L CTBP2 DCUN1D5 DCXR DDX18 DGCR6L DHFR DHRS7 DLGAP5 DNAJC3 DPY30 DRAXIN DYNLL2 EEF1E1 EIF3K EPHX1 ETFRF1 EVI5 EXOSC3 FAM120A FAM216A FAM229B FBLN1 GDI2 GJA1 GLDC GLUL GMPS GNB2 GOLM2 GPN3 GRINA GRN GTPBP4 H2AZ2 HADHB HAUS1 HEXA HMGN5 HNRNPK HSDL2 IFT43 IFT57 ILF3 KIF20B KRT18 LAP3 LIMA1 LYAR MAGOHB MAN1B1 MARCKS MCM10 MEST METRN MRPL47 MRPS6 MRPS9 MRTO4 MZT1 MZT2B NCAM1 NCAPG NDUFB10 NDUFB9 NDUFV2 NHP2 NONO NSG1 NTPCR NUDT15 PAM PARVA PCBP1 PDGFB PFDN6 PLEC PLK1 PLXNB2 POLR2H POLR2I PPCS PPP1R1A PRDX3 PRMT2 PRTG PSMA2 PSMB10 PUM3 RAB9A RAC1 RBCK1 REEP5 RFX4 RGS16 RPL27A RPL36A RPL4 RRAGC RRAGD RSL1D1 SAE1 SAT1 SDF4 SELENOH SEPHS1 SIPA1L2 SNRNP70 SNRPD3 SRM SRSF11 SSBP3 SSR4 STIP1 STK26 SUMO1 SYPL1 TAF15 TCERG1 TDG TFDP2 TMED9 TOMM22 TOMM5 TSLIG1 TSPAN13 TUBB3 TUSC3 UPF3B UPP1 VAMP3 VCAN VKORC1 WASF2 ZNF326 ZNF462 ZNHIT3 ZWINT

Column: jci-133-164637-s072.pdf-20-F2R
Caption: Supplemental data
Genes (174): ACAA2 ANP32B AP2M1 ASAP1 ASPM ATAD5 ATP2B1 ATP5PB ATP6AP1 AURKA BCAT1 BCL7C BIRC2 BOLA2 BOLA3 BRD7 BTF3L4 C12orf75 CAPN2 CASP3 CCDC107 CCDC85B CDH6 CENPE CENPX CETN2 CFAP36 CHCHD10 CHCHD5 CHD4 CHEK1 CIAPIN1 CLIC1 CMBL COL18A1 COPS3 COX7B CPD CRABP1 CRISPLD1 CTPS1 CYFIP1 CYSTM1 DAZAP1 DKC1 DNAJC19 DNMT1 EBPL EDIL3 EFNA5 EIF3M EIF4E EIF5 EPHB2 ESF1 EXOSC5 EXOSC9 FAM177A1 FANCI FEN1 FGFBP3 FKBP10 FLNA FLVCR1 FXR1 GPX4 GTF2I H2AX HDGFL3 HILPDA HMGCR HNRNPL IGFBP7 ITGAV ITGB1BP1 JAG1 JARID2 LAMP1 LAMTOR1 LEPROT LRPPRC LUC7L MAGT1 MALT1 MAP4K4 MCM4 MCM6 MCUB MDH2 MGMT MGST3 MT-ND3 MTCH2 MXRA7 MYH9 NDUFA6 NES NFE2L1 NOVA1 NPDC1 NTHL1 NUDT21 NUDT5 OLA1 PAK1IP1 PCBP4 PCLAF PFKP PGK1 PGPEP1 PHGDH PHPT1 PIN4 PKM PLIN3 PMAIP1 PNISR PNP PPIL1 PRDX2 PSENEN PSMD4 PTPRA RAD21 RAD23B RAP1B RBFOX2 RBM25 RFC2 RFC3 RIF1 RPA2 RPLP0 RRBP1 RSU1 SDC2 SEC61A1 SEC62 SEPTIN9 SH3GLB1 SHC1 SLC16A1 SLC25A13 SLC38A1 SMARCA4 SMARCB1 SMC1A SPC25 SRSF1 STRAP STRBP SYAP1 TBPL1 TCEA2 TCOF1 TENM3 TIMM17B TIMM8A TMED3 TMEM106C TMEM165 TMEM258 TMEM9 TP53I13 TPRKB UBE2L6 UBE2N UNG UQCRB VASH2 VCL VDAC3 WDR43 XTBD1

Column: jci-133-164637-s072.pdf-21-PAFAH1B3
Caption: Supplemental data
Genes (171): AAMDC ACOT13 ACTL6A AHCY AKIRIN1 ALDH7A1 APEX1 ARGLU1 ARID1A ATXN10 ATXN7L3B BEX1 BEX2 BOD1 BRCA1 CBX1 CCDC34 CDK2AP2 CDKN1A CDKN1C CEP15 CEP78 CHCHD3 CISD1 CLTC COMT CPSF6 CSNK2A1 CSRP2 CTSD CXXC5 CYB5R3 DGUOK DICER1 DNAJC9 DYNLT2B EBNA1BP2 ECI2 ECT2 EIF4A3 EIF5B ELAVL1 EPB41L2 EWSR1 EZR FAM133B FASN FBXO5 FDPS G3BP1 G6PD GART GLIPR2 HCFC1R1 HEG1 HES1 HM13 HNRNPF HNRNPR HSPA4 HSPA9 HSPH1 IMP3 INAFM1 ISYNA1 ITSN1 KDM5B KIF22 LPP LRRN1 LSM2 MAP2K2 MCFD2 MDH1 MDN1 MED28 MLEC MPHOSPH10 MRPL1 MRPL21 MSH2 MSH6 MT-ATP6 MT-ATP8 MTX2 NAA50 NCBP2AS2 NDUFA5 NFYB NIFK NINJ1 NIPSNAP1 NKAIN4 NOLC1 NSD1 PABPC4 PALM2AKAP2 PBRM1 PDCD6 PGP PIK3R1 PLD3 PLK2 POLR1G POLR1H POLR2D POLR2F POU2F1 PPIG PRKAR2B PRPF40A PRRC2C PSMB3 PSMG1 PSMG3 PTK7 RAD51C RERE RNH1 RPF2 RPS3 RRAS2 RRM1 RRP1B RUVBL1 SEC11C SERPINH1 SLC25A4 SLC39A10 SLC39A7 SLC3A2 SMC5 SNRNP25 SPAG16 SPRY1 SPTBN1 SRRM1 SSRP1 SURF2 SYNCRIP TAF9 TARDBP TGOLN2 TGS1 THOC7 TIMM10 TIMM13 TMA16 TMCO1 TMEM160 TMEM208 TPR TRAM1 TRAP1 TRIAP1 TRMT10C TSPAN3 TUBB4B UBE2E3 UBE2V2 USP1 USP14 VMP1 WASF1 WDR18 XBP1 YIPF3 YTHDF2 ZC3H13 ZC3H15 ZNHIT1

Column: jci-133-164637-s072.pdf-22-PBX3
Caption: Supplemental data
Genes (80): ABCE1 ACTA2 AKAP12 ALDH9A1 BASP1 BAZ1B BID CADM1 CALM3 CCAR1 CCDC50 CCN2 CCND1 CEP170 CNTNAP2 CPE CSTF3 DAAM1 DDX1 DHX9 DNAJC2 DUSP6 EIF3A ENAH FADS1 FN1 FNBP1L GLRX5 GPC2 GSTO1 HDGF HSPA8 ID4 IMPDH2 IPO7 KIF21A KIF5C KLC1 KPNB1 MACF1 MAP1B MEX3A MLLT11 MRPS26 MT-CO2 MT-CYB MT-ND4L MT-ND5 MT-ND6 MT1X MYC NDUFB8 NEXN PCM1 PLCG2 PLPPR3 POLR1F PRDX6 PRKCI RABL6 RGS5 RHOB RPL35 SESN3 SLC2A3 SPRY2 SUCO SYT1 TCAF1 TMSB4X TOP1 TPM2 TSC22D1 TUBA1C TUBB2B TXNL4A UGP2 WTAP YIF1A YWHAG

Column: jci-133-164637-s072.pdf-26-ZCCHC7_1
Caption: Supplemental data
Genes (88): ACAP2 ADAM10 ADGRL2 ANKIB1 ARFGEF1 ARMC1 ATG5 ATMIN B4GALT5 BAG5 BTBD7 CBL CDC40 CDC50A CDYL CHD6 CNOT4 CRBN CREB1 CSNK1G3 CWC22 DCUN1D1 DNAAF2 DNAJB14 DOCK7 DSEL DTWD1 EID2 EPN2 FNBP1 FRG1 GOLGA2 GOPC GTF2B HDIP1 HMGN4 KATNBL1 KDSR KIAA0232 KIAA1143 KIFBP KIN KLHDC2 KRABD5 LRRFIP2 MARCHF7 METTL2A MITD1 MNAT1 MYO1B NIPA2 NUB1 OBI1 PARD3 PITPNB PRPSAP1 PWWP3A RBM22 RIOK2 RNF214 RSBN1L SECISBP2 SMIM12 SMNDC1 SP3 SPECC1 SPIN1 SPTLC1 STRN3 SUCLA2 SUDS3 TLK2 TM9SF2 TMED7 TMEM106B TNKS2 TOR1A TP53RK UBE2E2 USP33 VIRMA VPS36 WASL WDR33 YEATS4 ZCCHC9 ZMYND11 ZNF431

Column: jci-133-164637-s072.pdf-35-androgen
Caption: Supplemental data
Genes (59): ACLY ACOX1 ADCYAP1 AIFM1 BCAP31 BCL2 BMP10 BRCA1 CDKN2A CLPP COL18A1 CRBN CST5 CUL4B DAB2IP DCAF1 DDX5 DICER1 DKK1 FMR1 GDF2 GJA1 HDAC5 HES3 HSP90B1 HTATIP2 IFT88 IL2 INSIG2 IREB2 KLF3 MAPK11 MAZ MDM2 MST1 MYCL MYCN NFE2L1 PAX5 PNN PPM1D PRKACA PTPN6 RARB SET SFRP1 SH3KBP1 SIRT3 SPI1 SPTLC2 SUB1 SUPT16H TFRC TNFRSF8 TSC1 TSC2 UBA1 YWHAZ ZBTB7A

Column: jci-133-164637-s072.pdf-36-Upstream_Regulators
Caption: Supplemental data
Genes (68): AGT AHR ATG5 BHLHE40 C5 CASR CD28 CD40LG CITED2 CREBBP CSF2 CSF3 CTNNB1 CXCL12 EGF EIF4E ELAVL1 EP300 F2 FN1 FOXM1 IFNA2 IFNB1 IFNG IFNL1 IKZF1 IL15 IL1A IL1B IL2 IL27 IL6 IRF1 IRF3 IRF7 JUN KAT2B LDB1 LMO2 MAPK1 MED1 MUC1 MYC NFKB1 NKX2-3 OSM PIK3R1 PLAU PRKCA PRL RC3H1 RELA RIGI S100A8 SMARCA4 SP1 SP110 STAT1 STAT6 TGFB1 TGM2 TLR4 TLR7 TNF TNFSF10 TNFSF11 TP53 VDR

Column: jci-133-164637-s072.pdf-37-trichostatin_A
Caption: Supplemental data
Genes (61): AR ATIC BRD2 CCN1 CD40 CHUK CLDN7 CREB1 CSF1 CTSG DICER1 EDN1 EIF2AK2 ERBB2 ESR2 FOS FOXC1 HAVCR1 IFNAR2 IKBKB IL2 IL21 IL22 IL3 IL5 IRF4 IRGM JAK1 JAK2 KLF6 MTOR MYD88 NCOA2 NFATC2 NFE2L2 NFKBIA NGF NLRC5 NONO NOS2 NR3C1 NRG1 OGA PAF1 PF4 PRKCD REL RICTOR RNASEH2B RPTOR SENP3 SOCS1 SPP1 STAT4 THPO TICAM1 TLR3 TLR9 TNFSF12 TRIM24 ZBTB10

Column: jci-133-164637-s072.pdf-39-STAT5B
Caption: Supplemental data
Genes (68): ARNT2 ATF4 BDNF BRD4 CALCA CD44 CDKN1B CEBPA CLPP COL18A1 COPS5 CRP CYP19A1 DUSP1 EGR1 ERBB3 FCGR2A FGF7 FOXO4 GAST GPER1 HGF HIF1A HRAS HTT IGF1R IGF2 IKBKG IKZF3 IL10RA IRF2 KAT2A KLF4 KRAS MAPK14 MAPK9 MAVS NOTCH1 NR1H4 OGT PDLIM2 PLCG2 PLG PPARGC1A PRKAA1 PRMT1 PTEN PTGS2 QKI RAF1 RARA RET S100A9 SHC1 SIM1 SIRT1 SMAD7 SOX11 STAT2 TEAD1 TFAP2A TP63 TP73 TSC2 UCHL1 USP18 WNT3A YAP1

Column: jci-133-164637-s072.pdf-40-GW3965
Caption: Supplemental data
Genes (72): ADIPOQ ANGPT2 APC APOE ATG7 BMP10 BMP4 CDK19 CDKN1A CDKN2A CIITA COL5A1 E2F3 EGFR ETV5 EZH2 FAS FGF8 FGFR1 FLT1 FOXO3 GAPDH GATA6 GH1 GSTO1 HDAC2 HNF4A HOXA10 HSF1 IFI16 IFNGR1 IGFBP2 IL10 IL17A IL33 IPMK IRF5 IRF8 JAG1 KDM5A KLF11 KLF2 KLF5 MAP2K1 MDK MKNK1 NFE2L1 PAX6 PDX1 PPARA PRDM1 PTH PTP4A1 PTPN6 RAC1 RB1 RGS2 SAFB SAFB2 SMAD2 SMARCA5 SOX4 SP3 SRF STAT3 STING1 TGFBR2 TLR2 TWIST1 VHL VIP ZBTB16

Column: jci-133-164637-s072.pdf-42-NFYA
Caption: Supplemental data
Genes (64): ALB ANXA2 AREG BMP2 BTG2 CIP2A CLU CPT1B CX3CL1 CYB561A3 CYP1A1 CYP1B1 DDX25 DDX5 DGCR8 DLL4 E2F1 EPAS1 ERBB4 FBXW7 FMR1 GNA12 GNAQ HDAC1 HOXA4 HOXC8 HSP90B1 IKBKE ILF3 INSR IRF6 ITGB1 KDM3A LCN2 LGALS1 LIF MAPK8 MEN1 MRTFA NDRG1 NFAT5 NOTCH3 NRF1 PARP1 PDGFB PKM PPARD PPARG PTGER4 RHOA ROCK2 RUNX1 RUNX2 SASH1 SHH SNAI1 SREBF1 SUMO3 TAL1 TGFB2 TWIST2 WNT5A WT1 YY1

Column: jci-133-164637-s072.pdf-43-SAMSN1
Caption: Supplemental data
Genes (62): A2M ABL1 ADAM10 ATF3 BMP7 BNIP3L CAV1 CCL2 CLOCK CTNNBIP1 CUL4B CXCL8 CYP1A2 DDIT3 DOCK8 EGR2 ERG FHL2 GDF2 GJA1 GLI2 GPS2 HDAC4 HDAC5 HMGB1 HSPA5 ID2 IL9 INHBA LMNA LONP1 MAP3K12 MAPKAPK2 MEOX2 MMP1 MMP3 MXD1 PIAS1 PRKAA2 PRKCE PRKN PRNP PSMB11 RASSF5 RETNLB RORA RUNX3 SNAI2 SOAT1 SOX17 SPDEF SQSTM1 STAT5A TERT TFAP2C TFEB TGFBR1 THRA UBA1 VTN XDH ZEB1

Column: jci-133-164637-s073.xlsx-Figure_5E-Unnamed_0
Caption: Supporting data values
Genes (10): BDNF BMP4 CCN2 GDNF LIF NGF TGFA TGFB1 TGFB3 WNT5B
